Gene lists read by software from the paper's tables and supplementary files (Rummagene). Names were converted to human gene symbols, whatever the organism studied; row order is not kept.

Genes (5): CEACAM6, FANCG, NXF1, PLD2, XAB2
Column: pcbi.1006944.s003.docx-0-Gene_overexpressed_in_corresponding_SGOs; pcbi.1006944.s009.docx-0-Gene_name; pcbi.1006944.s004.docx-0-Cell_line
Caption: See **S3 Table**  Overexpression level of host cell genes in cell lines overexpressing one of the indicated genes as determined by 2−ΔΔCT method.(DOCX)  Click here for additional data file

Paper: PMC6478349
